Source: Rummagene, which extracts columns of genes from supplementary tables. Genes are given as human symbols even where the study used another organism, and not in the table's order.

Genes (11): MMP10, MMP12, MMP13, MMP2, MMP3, MMP7, MMP8, MMP9, TIMP1, TIMP3, TIMP4
Column: Data_Sheet_1.docx-1-
Caption: (n = 679), while MMP/TIMP data was only generated at baseline (n = 145, **Supplementary Figure 1**)  Click here for additional data file

Paper: PMC9580648
